Paper: PMC3426484
Source: Rummagene, which extracts columns of genes from supplementary tables. Genes are given as human symbols even where the study used another organism, and not in the table's order.

Column: 1471-2148-12-98-S1.xls-Table_S2_list_of_genes-Table_S2_List_of_genes_analyzed; 1471-2148-12-98-S1.xls-Table_S2_list_of_genes-Unnamed_1; 1471-2148-12-98-S1.xls-Table_S10_centralities-Table_S10_Node_centralities_by_gene
Caption: Asparagine N-Glycosylation pathway, and Genes included in the analysis are listed in Additional file **1**  Additional file 1Table S1. HGDP populations and the number of individuals used in the study. S2. List of genes analyzed. S3. Mean FST values per Gene, by Continental group. S4. Z scores and combined p-values for FST estimates of all SNPs within a gene region ± 100 kb for all genes of Asparagine N-Glycosylation pathway. S5. Mean iHS values per Gene, by Continental group. S6. Z scores and combined p values for iHS estimates of all SNPs within a gene region ± 100 kb for all genes of Asparagine N-Glycosylation pathway. S7. Mann–Whitney U Test comparing upstream and downstream parts of the pathway. S8. Comparison of the number of events of genetic differentiation (FST) and positive selection (iHS) between the upstream and downstream part of the pathway. S9. Hypergeometric test per population. S10. Node centralities by gene. (XLS 155 kb)  Click here for file
Genes (62): DOLPP1, MGAT2, DPM1, B4GALT1, RFT1, GMPPB, ALG5, MAN1A2, UGGT1, DPM3, ST8SIA6, MAN2A1, PRKCSH, PMM2, B4GALT3, UAP1, EDEM3, ST8SIA3, UGGT2, MAN1B1, MAN1C1, GMPPA, DPAGT1, RPN2, DAD1, MGAT4B, MANEA, ALG9, ALG11, STT3B, MAN2A2, GANAB, MGAT4A, B4GALT2, MGAT3, ALG12, DDOST, ALG3, ALG10B, MGAT5, PMM1, PGM3, ST8SIA2, DOLK, ST6GAL1, ALG2, ALG8, ALG6, STT3A, ALG14, FUT8, TUSC3, ST3GAL4, MGAT5B, MGAT1, MAN1A1, ALG1, DPM2, RPN1, ALG13, MOGS, ALG10

Column: 1471-2148-12-98-S1.xls-Table_S4_Fst_combined_p-values-Unnamed_2
Genes (60): DPM3, ALG14, RFT1, MGAT4A, B4GALT2, DPM1, ST8SIA6, STT3B, HSD11B2, DOLPP1, PMM2, DOLK, MGAT2, ST3GAL4, MGAT1, ALG12, MAN2A2, TUSC3, PRKCSH, MANEA, ALG1, ALG8, ALG11, RPN2, MAN1A1, ST8SIA2, PGM3, MAN1C1, ALG2, ENAH, DPM2, UGGT2, B4GALT1, ALG9, ALG3, UAP1, ALG6, GMPPA, EDEM3, B4GALT3, FUT8, MGAT5, MAN1A2, RPN1, GANAB, MGAT3, STT3A, ST8SIA3, ALG5, MOGS, DDOST, PMM1, MAN2A1, DAD1, MGAT4B, MAN1B1, ST6GAL1, MGAT5B, UGGT1, DPAGT1

Column: 1471-2148-12-98-S1.xls-Table_S6_iHS_combined_p-values-Unnamed_2
Genes (58): ALG8, RPN2, MGAT2, ST8SIA2, MAN2A1, B4GALT3, ALG2, DPM2, DPAGT1, MGAT5B, EDEM3, RPN1, RFT1, DOLK, ST6GAL1, MGAT1, MGAT4B, ALG11, ALG12, MANEA, ST8SIA3, ALG6, DOLPP1, PMM1, ALG1, B4GALT2, GANAB, ALG9, MOGS, MGAT4A, MAN1B1, ALG3, DPM3, ST8SIA6, ALG14, PRKCSH, UAP1, ALG5, FUT8, MAN1C1, STT3A, STT3B, DPM1, MGAT3, UGGT1, MAN2A2, DDOST, ST3GAL4, GMPPA, DAD1, MAN1A1, B4GALT1, PGM3, MAN1A2, MGAT5, PMM2, TUSC3, UGGT2

Column: 1471-2148-12-98.nxml--Gene
Caption: positive selection in at least one of the populations considered are listed in Table **2**  Summary of relevant results: Genes putatively affected by positive selection. Loci showing gene-level iHS extreme empirical p-value after Bonferroni multiple comparison correction is considered taking into account the number of continental groups and the two methods appliedALG12GANABEDEM3GCS1UGCGL2FUT8MAN1A1MAN1A2MAN2A1MGAT2MGAT3MGAT5BST8SIA3DPM1DOLPP1DPM2DPM3
Genes (17): MAN2A1, FUT8, MGAT5B, ST8SIA3, UGGT2, MOGS, ALG12, DPM1, MGAT3, DPM2, MAN1A1, GANAB, EDEM3, MAN1A2, DOLPP1, MGAT2, DPM3
